Paper: PMC2225983 (part 1 of 2)
Source: Rummagene, which extracts columns of genes from supplementary tables. Genes are given as human symbols even where the study used another organism, and not in the table's order.

Column: 1752-0509-1-56-S17.xls-comprehensive_lactation-HGNC_Symbol1
Caption: is available in Additional data file 18 with links described in Additional data file **17**  Additional file 17Additional data file 17 is an Excel file that provides HGNC symbols, Swissprot identifiers, and descriptions for each protein interaction pair that comprises the comprehensive lactation network in Figure 9  Click here for file
Genes (302): IGFALS FOXO1 KITLG EIF2AK4 IL6R PDCD6IP EPB41 SUCLG2 LIPC JUNB ALDH18A1 NRG1 IL4 FBXW7 CAPNS1 AREG EZR PTPRF DHODH OXT CD58 CGA TNFSF11 VAV2 CD40 NR4A1 ABCC2 CSN2 BAX ABCB7 HOXC4 PGF ANTXR1 CITED2 SPP1 ESR2 LTF TGFB3 CTH ENPP1 IGFBP3 APOB XDH EEF2 MMP7 PTPN6 XRCC5 EIF2B2 ERBB2 BCL2A1 ARCN1 ALB PSMD10 IGF2 CEBPB FSHB NFKBIA AHR SEC23B STAT5B HOXA9 RAB18 IL4R APH1A DAB1 DBP CCR5 COPB2 CD2 HDLBP LEPR LITAF GJB1 IGFBP4 SOCS2 STAT5A BDNF HMGCR IARS1 CSF1R GOSR1 SH3BP5 HAT1 ITCH AGAP2 LIPA DAB2 IGFBP2 IL1R1 XPNPEP1 PRL JAK3 LAMB3 WAS ADA TPD52L1 PRKCE PPARA LALBA COL9A2 PFKL TFRC VDR PLP1 MAG PRKCZ JAK2 COPS7A BRAF ABCD1 MCFD2 MPHOSPH10 SOX3 TMED2 ACSL4 KHDRBS1 NR3C1 CD2AP DSG2 POU2AF1 ACAT1 HOMER2 CDK7 BTK MAPK10 ERBB4 ITGA4 LAMC2 ARG1 ATN1 FLT1 CSE1L NHERF1 PKP2 PROS1 GZMB PKN1 GSN ACTN4 DOHH NCAM1 PRLR RAB4A CSN3 NFATC2 SRPRA ORM1 TOM1L1 MUC1 KDR BCL2L1 GALNT1 TGFBR3 MADCAM1 RANBP2 TEF GJB2 GLUL TGFB2 EIF3G BCL2 EMG1 ST8SIA4 CD40LG EGFR IGFBP1 HBEGF ATP6V0B OAT TF RPF2 TGFA GADD45G CEBPD TNFRSF11A GHR EPOR TFAP2A SEC24B PLAU CEACAM1 EIF2B4 TAB2 IGF1 FABP1 RPS6KA1 CCL5 IRS1 CD47 WWC1 MVD XPOT MAPK8IP1 TNC UFM1 BMX ADK ACTB BRCA1 BMAL1 STAT1 CUX1 IGF2R PSEN1 STX5 SHOC2 IDH2 ATP2A2 B4GALT1 INSR FECH CD82 ARG2 F11R P2RX7 LIFR CSH2 POU2F1 COPA OTC CCL4 ATP7A BTN1A1 AKT1 GORASP2 PTPN2 ATF4 OCLN EGF CSH1 COL9A1 TGFB1 GCG CD14 RGS16 GJA1 FOS IL1RN SOCS3 HOXA10 HINFP FLNB TPD52 CBS LMAN1 SRP68 CCR2 TFAP2C RPLP0 WT1 PAK1 CSF1 APOA1 PC NCOA6 PLG IMPDH1 BIN1 CP EIF4E POLA1 OSBP IRAK1 SOCS1 LBP GCDH AVPR1A PIM1 GH2 AVP SMAD2 TERF1 CD4 EPRS1 MEF2A MED14 CLU TYRO3 HNRNPH2 CCND1 BCAR1 PAX6 ABCD3 SSR2 BRCA2 SND1 ATP6V1E1 JUND ALK ITGB4 IGFBP5 L1CAM PGD EPHX1 GAST PLD1 FEN1 NOS2 STAT3 ACVR2A AVPR2 TOP1

Column: 1752-0509-1-56-S17.xls-comprehensive_lactation-HGNC_Symbol2
Genes (302): CD40LG ALDH18A1 CSN2 CD2AP MAG ENPP1 POU2AF1 STAT5A HINFP DSG2 PLAU CSF1R XPOT CSE1L HDLBP CD40 DHODH PKP2 CCR2 ATP6V0B EIF2B4 MCFD2 CSH1 EZR IGFBP3 ARG2 CD47 APOB BIN1 EPB41 IGFBP5 EIF3G B4GALT1 TERF1 ARG1 ITGA4 GCDH IGFALS HAT1 LEPR FOXO1 IGF2 HOXA9 EMG1 ITGB4 TNFRSF11A IGF1 JUNB ACVR2A DAB2 CUX1 CEBPD ARCN1 WWC1 NCAM1 AGAP2 LAMC2 POU2F1 TGFB3 RAB18 TAB2 IL1R1 MED14 EPOR IGFBP1 BRAF PRKCZ NR4A1 FBXW7 ANTXR1 PRKCB NRG1 GSN CD2 BCL2A1 PLG BMX OSBP NCOA6 COPB2 CD4 JUND MADCAM1 PFKL HNRNPH2 IGFBP4 SOCS2 IRS1 EGFR GJA1 EEF2 NFATC2 GORASP2 ATP7A TMED2 CCND1 MVD CCL5 GALNT1 HMGCR SOCS1 LIPA IGFBP2 FLT1 ADA AVPR1A CLU HOMER2 TNFSF11 TYRO3 HBEGF COPA MUC1 OTC SOCS3 HOXA10 CEACAM1 SEC24B OXT TOM1L1 CGA TPD52L1 LITAF CAPNS1 FOS IGF2R TGFB2 ORM1 EGF IL6R PGF LTF SMAD2 AVPR2 LIFR GADD45G SUCLG2 DBP RAB4A PAK1 PRLR IMPDH1 FLNB PSMD10 CD14 RABAC1 STAT5B RGS16 HOXC4 AVP MPHOSPH10 OAT RPF2 XRCC5 ERBB4 PPARA EIF2B2 CEBPB PTPN6 OCLN NOS2 BRCA1 LIPC NR3C1 ACAT1 EIF2AK4 AKT1 BCL2 PC FSHB BDNF ALB PTPN2 GHR SHOC2 XDH SH3BP5 GOSR1 CSH2 CCR5 IL4R MMP7 IDH2 ERBB2 F11R PIM1 WAS ATP2A2 XPNPEP1 ATN1 TPD52 ITCH CTH TNC GJB1 CDK7 IARS1 SOX3 KITLG CBS EIF4E LAMB3 GJB2 DOHH APH1A BRCA2 FEN1 BCL2L1 APOA1 STX5 STAT3 RANBP2 AREG COL9A1 MAPK10 JAK3 JAK2 PRKCE KHDRBS1 TGFA SRP68 PLP1 COL9A2 GLUL POLA1 FABP1 MAPK8IP1 PDCD6IP LMAN1 PLD1 CSN3 ABCB7 ACSL4 PROS1 TEF PRL IL1RN STAT1 NFKBIA RPS6KA1 RPLP0 ATF4 FECH CITED2 BTK KDR BTN1A1 INSR ALK PTPRF EPRS1 L1CAM SRPRA LBP CD58 IL4 ST8SIA4 SND1 P2RX7 SSR2 VDR ABCD1 VAV2 AHR LALBA TFAP2C CSF1 TGFBR3 SEC23B CD82 BAX CCL4 SPP1 ACTB TFRC ADK CP ABCC2 IRAK1 EPHX1 PGD ATP6V1E1 PAX6 GZMB BCAR1 PKN1 GAST COPS7A BMAL1 USP5 PSEN1 ACTN4 TGFB1 ABCD3 WT1 TFAP2A MEF2A GH2 TF GCG ESR2 NHERF1

Column: 1752-0509-1-56-S10.xls-Preg_selfonly-HGNC_Symbol1
Caption: nodes and spreadsheets detailing all of the linkages are available in Additional data files **10**  Additional file 10Additional data file 10 is an Excel file that provides HGNC symbols, Swissprot identifiers, and descriptions for each protein interaction pair associated with Figure 8. Six spreadsheets are provided in the file, one for each of the networks in Figure 8  Click here for file
Genes (94): PRKCZ SOX3 SH3BP5 IRS1 MPHOSPH10 GCDH MAPK10 TPD52 RAB18 MCFD2 SUCLG2 WWC1 PSEN1 XPNPEP1 CD82 COPA PAX6 EIF3G PTPRF NFKBIA APH1A RAB4A IL4R PFKL TPD52L1 ITGA4 BRAF AKT1 COPS7A UFM1 ATP6V0B LBP TNFRSF11A IMPDH1 LAMB3 BTN1A1 B4GALT1 CD2AP LTF FBXW7 CD14 RPLP0 ATP6V1E1 GJB2 IGF2R TAB2 CDK7 GJB1 LMAN1 DHODH NFATC2 XDH HBEGF LALBA BCAR1 DSG2 TOM1L1 MUC1 NHERF1 DOHH LAMC2 RPS6KA1 SRPRA MVD CSN2 TFAP2C ARCN1 RPF2 SSR2 SEC23B CSN3 OCLN XPOT COPB2 LIPA NOS2 EPB41 PLAU CITED2 GZMB GALNT1 PIM1 VDR ABCD3 PKP2 SND1 ACSL4 HAT1 ITCH HDLBP EZR TFAP2A JAK3 FLNB

Column: 1752-0509-1-56-S10.xls-Preg_selfonly-HGNC_Symbol2
Genes (96): ABCD3 NOS2 ARCN1 LALBA GCDH EPB41 DSG2 MAPK10 SOX3 ITCH TOM1L1 PIM1 MCFD2 PRKCZ RPLP0 HBEGF XDH IMPDH1 VDR ITGA4 SH3BP5 PFKL APH1A RAB18 XPNPEP1 LAMB3 RAB4A ATP6V1E1 NFATC2 MPHOSPH10 RABAC1 SND1 SUCLG2 COPS7A CDK7 ATP6V0B BCAR1 RPF2 NHERF1 SSR2 PRKCB GZMB WWC1 TAB2 LIPA AKT1 EZR LBP B4GALT1 NFKBIA ACSL4 PSEN1 TPD52L1 DHODH BTN1A1 GJB1 TPD52 PLAU DOHH IGF2R CSN3 XPOT CSN2 GJB2 HDLBP FBXW7 TFAP2C COPB2 CITED2 FLNB GALNT1 LAMC2 CD14 IRS1 CD82 PKP2 EIF3G SRPRA SEC23B OCLN PTPRF TFAP2A IL4R PAX6 HAT1 COPA MUC1 BRAF MVD JAK3 RPS6KA1 LTF CD2AP LMAN1 GORASP2 TNFRSF11A

Column: 1752-0509-1-56-S10.xls-Preg_all-HGNC_Symbol1
Genes (329): FSHB ATP6V1A PRKCB PLD1 COPS7A SLC1A4 ITGA4 ATP1A1 DSG2 SNTA1 SLC39A7 NSD1 DMC1 TOM1L1 GJB1 HIP1R MPHOSPH10 GZMB ATP13A3 LAMB3 B4GALT1 RPLP0 ABCC8 STX3 NFKBIA RABAC1 FOLR1 TMED2 DAB2 NDRG1 XRCC5 IMPDH1 TRAM1 ENAH RFK EZR CLTA PRPS2 LCN2 LAMC2 DPYSL2 EIF3G HDAC3 STX5 OCLN TRIB3 BMAL1 SLC7A7 RAB17 TRAF4 MEF2A AP3D1 SEC14L2 ATP13A1 GCDH POU2AF1 RAB18 SLC25A17 JAK3 HOXA9 IL15 PYCR2 PSEN1 CLDN7 NAGA BIN1 ANK3 RPP14 WT1 ALDH18A1 NEDD9 CSN2 DYNLT3 IGFALS F11R HIPK1 CA4 RAB3IP GALNT1 IGF2R TPD52 TSPAN7 IARS1 TAB2 SSR1 P2RX7 ATF4 NPDC1 XPOT SPP1 LALBA SOX3 WWTR1 CSN1S1 NFATC2 BRAF SOX10 RPS6KA1 SLC29A1 CLU CELSR2 NR1I3 GLRX LGTN KLRC4 TNC PTPRF PIM1 MUC1 ACTN4 PTPN14 LRCH4 GPHN APH1A SRPRA PKP2 AUP1 ATP6V0B SLC2A1 ITGB4 MRPL9 SEC24B MMP13 TM9SF2 CCNE2 UQCRC2 UGCG AKT1 OSBP RPF2 LIPA COL9A1 TAX1BP1 TPD52L1 AASS FNDC3A CNOT7 SMARCAD1 CA2 MCFD2 LITAF POLD3 CCR5 GLDC EIF2AK4 MLPH MLX BTG3 KLF5 HDLBP ABCE1 SIM1 CD24 TYR PTGFRN TYRO3 LIFR RABGGTA REPS1 LMAN1 ITCH TMPRSS15 EPB41 KAT2B TFAP2C BBLN NHERF1 TOP1 HAT1 XPNPEP1 RHPN2 SLC16A1 GGPS1 UBA5 ZW10 SLC33A1 CD14 EIF5B TBL1X DAD1 CLDN1 CPOX DOHH VAMP4 GGCT ELOA APCS AVPR2 FURIN BMX HOXA10 EPHA8 IRS1 GZMA RUSC1 SNX3 ADA FECH POLB METTL18 PDCD6IP CSN3 UPF3B CD82 PRKCZ USF1 ACSL4 COPB2 GYPA SBDS CDK5RAP3 CYP1A1 ACVR2A ANGPT1 CIDEA WDR55 DNAJC3 GJB2 TNFRSF11A PDZK1IP1 VAV2 POLDIP2 FBXW7 UFM1 ATP2B2 MVD MFGE8 SH3BP5 TM9SF3 GYPB SEC23B RTN3 ARG2 SEC61A1 ABCD3 UBL4A ODC1 TFAP2A COX7A2L NQO1 SND1 MID2 CDK7 NEU1 HINFP DEDD DHODH HOMER2 NOS2 IL18R1 GADD45G PLAU RGS16 ACLY SULT2B1 GM2A MYDGF SHOC2 SMPDL3A DAB1 SRP19 BCAR1 S100A3 HBEGF LBP SSR2 SLC7A5 SLC12A2 PRDX3 TFRC ATP6V1E1 SLC35A2 WWC1 NUCB2 CAMK4 XDH PHEX MAPK10 GBF1 CDH6 PAX6 SRP68 THAP4 HM13 EPHA4 IL4R SLC35B1 EDEM2 GNMT CD2AP GSPT1 IL6R VDR EIF2B4 EIF4B COPA MAS1 FAH ING4 MED14 SLC5A1 RAB4A SEMA4D FLNB METAP1 RNF5 ARF3 CYTIP LTF BTN1A1 ARCN1 CITED2 RNASE1 GATAD2A AVPR1A MTF2 ERP44 SUCLG2 RIT2 GORASP2 SEC63 EGF PFKL MAGEH1 HOXC4 PRDX4 ELF5 SURF4 RORA

Column: 1752-0509-1-56-S10.xls-Preg_all-HGNC_Symbol2
Genes (1550): EWSR1 BIRC3 IL2RG PKD1 TNFSF11 GDF5 CCN2 ITGB2 TAF7 GTF2H2 NCAN RIBC2 WEE1 MAPK14 NUP88 ATP5PB CKS1B IL11RA VCP CCDC106 RAX CNTN1 NR4A1 FEN1 MAP3K4 RAB8B BMP7 HCK RAB2A GCN1 GRB10 KCNIP3 EIF3I SERPINE1 POLR3F EIF6 MAPK10 EFNA5 IL6ST ITGA2 PELO CTPS1 NOAZFP MED21 GTPBP4 MMS22L APBB1 TSC2 DDX52 SMAD1 NF2 EXOSC4 DGKZ CCT2 JAK3 SNCA BCKDK IL2RB ITGA2B JAK1 SEC23A NCBP1 CDC16 RANBP9 RASA3 HAT1 UNC119 ATP2A1 PPAN SPTAN1 TNFRSF11A CXCR4 TLR2 SIAH2 GTF2B POMT2 KPNA6 POM121 HMBS YWHAG TFAP2A FSHR MRPL12 CAPN1 SEC24A EXOSC3 WBP11 L1CAM ATIC SKIL EIF3H ABCB7 CDKN1A RAMP3 NOC4L TLR4 PIK3R1 CORO2A NUP62 RUNX1T1 RGS4 AGA SNAP25 LHX1 RPS9 LEPR GIPC1 KAT7 GATB NTAQ1 DDX5 GAS7 PRF1 VPS18 CCL8 EIF4EBP1 DAXX MUS81 GCH1 CRY1 PPIE PLEKHF2 INHBB ARNT MAPK8IP1 BRIX1 STXBP2 CCL11 CCNH NAP1L1 MTHFD1 MVD PPP2R2B SEC23B CD81 CCDC85B PDLIM1 RAB8A POLR2E CASP4 RB1 PRKCZ DLG2 PLK2 LYST ENOPH1 SHMT2 ALDOB RAD21 S100P ERCC2 POLR1B GSN CANX CDH1 GJB2 U2AF2 ACVR2B PEBP1 NTMT1 MAL2 GTF2I COPB1 LYN BECN1 TF GNB5 FGF1 RTN1 AMPH FES EIF4E EIF1AX SIRT4 DUSP3 PIK3R2 CFTR CCL7 CHEK2 FANCM GIT1 TRAF3 PPP1CC DKC1 MTIF2 ARID1A FGR POLR3B MEIS1 SELENBP1 CRMP1 TBP CUL3 CNTF GCDH RABGGTB LYZ PPIF CBLB COL7A1 PTPN1 IDE WDR6 MED1 PKP4 MCCC1 PSENEN SAT1 BTAF1 COPS6 MED4 SLC4A1 LNX1 STOM YWHAQ PSMB1 TEAD4 RABAC1 SERPINB9 NRAS ITGA4 MBD4 SRSF1 IPO4 YAP1 CCNE1 HSPD1 PPFIA3 IRF4 RELA BMP2 UBQLN1 HNRNPUL1 EEF2 IL4R SEH1L MMP14 CDC25A CSK ITGAM MAP2K1 SH3GL2 CRYAA PPP1CA UBR2 LY6E ABCC2 AREG CSE1L FTSJ3 EIF3J RXRA POP5 PES1 NDN CBX1 WTAP LRP1 CLOCK CRK GUF1 MCM5 DUSP11 C4BPA STK39 INHA HPCAL1 RAB7A AK2 GPN1 FLNC RPS3 FADD PHF10 PPARA LGALS1 DNAJA2 OLA1 COG4 B4GALT1 BMP6 RPS6KA1 STAM BCL2L1 GOSR1 EFS DST POLA2 DDX49 KCNJ1 NCK1 CCL3L3 RAB27B ARHGAP1 MCF2 IL1RAP USP22 MEF2D OCLN TSC22D4 APLP1 RPL9 DPH5 LPXN GPANK1 SOS1 ENG TBC1D17 MBD2 UBE2Q2 STAT3 PDGFRB TUB UTP20 ADAM28 GLRX3 PSMD11 CSNK2A2 PSAT1 SOD1 PSMA3 PPARG CNGA3 CDK7 ATP5F1B GYPC GTF2F2 IL18 ERN1 GORASP2 PSMD10 MID1 EIF2B1 ARR3 HSPA9 NCOR1 STXBP1 MRPL13 CCL3 FGFR3 TREX2 VCAM1 SHB CCDC47 TJP2 KIFBP NHERF2 ASL SQSTM1 SPTLC2 NCBP2 RBM22 KARS1 FAF1 CSNK1E ARFIP2 NAT10 HNF4A ACP5 FBXL20 EZH2 RASGRP3 ATP6V1E1 SOFU1 PSMA7 AFP SHMT1 URI1 NOP56 SLC9A3 TRIP6 AP3S2 RPS2 IMP4 RUVBL2 NME1 DDX18 CAD EIF2S3 PRKCQ BTRC PSMD12 SEC62 RDX SGTA MIF CLDN3 GJB1 MRPL15 EIF2AK3 RBM8A SMARCB1 XRCC1 DTNB WWC1 RASA1 TRIO TRAF6 PTPN6 RGS1 RABEP1 COPB2 MOAP1 MOSPD2 POLD2 MED8 LAMB3 SH3GL3 RANBP2 HSP90B1 FOS COL6A2 RTN4 NCOA3 UBA1 PWP1 SFPQ PLCB2 ZNF593 TG RUSC2 CCR2 SNX4 MYO18A TARS1 TIMP3 MTCP1 RELN KPNB1 PCNA MAP3K7 IL6 CCL14 KRT18 ITGA5 YWHAH NT5C1B IGF2 GALNS NFATC2 NUDT3 DUSP12 WIPF1 CASP1 UQCRFS1 FEZ2 DNAJB1 NIP7 DOHH SLC9A1 MPHOSPH6 CREBBP SUPT3H RFLNA HBEGF PGM1 VPS36 TRAF5 SCN1B G3BP2 ETV1 PHLPP1 ANGPT2 PSMD4 SMURF1 CRISP3 TGFBR1 E2F5 APLP2 AIFM1 MAPK6 H2BC17 SMARCD1 GCSH UBAP2L ASNS UTP4 MAPK8 RPP30 RELB PRKCD RWDD2B CELF6 PMM2 EEF1A2 CCNB2 PDIA4 AKT1 DRD2 THOC2 PLXNB1 FIBP FBXW11 DNAJA1 MDH2 CRLS1 PYGL DTNBP1 PTPN12 UMPS EIF4G3 RPL18A NGFR YWHAB PC TPD52L2 CD40 TCL1A EFNB3 COQ8A CD72 CAP2 GABARAP APPL1 NTRK1 PDE6D RPS6KB1 SNW1 STIP1 ADORA2A PSMD14 CERT1 MTREX ELOC CTSD ITGB5 APEX1 NPHP1 SULT1E1 VCAN JAK2 PSMB3 EMG1 FHOD1 ADAMTS9 FLNA ARG1 DHX15 NOC3L DRD1 CDC23 CP TSNAX NFKB2 EBNA1BP2 MAP3K11 CNOT8 MRPL3 CDH19 AGT MAP3K5 GRK5 DSP CBS TJP1 GOLGA2 RBM34 NXF3 TTC7B PTPN11 PTPN13 NPEPL1 THAP12 NOL10 TCF7L2 RAD50 NOTCH4 TOM1L1 UTRN IDH3A TPT1 RFC4 CFLAR PDHA1 NAPA FTSJ1 CPNE3 ORC4 CTNNB1 CTSB H2AC11 MAP3K8 RPL3 SLC26A6 ACVR1 C1QA ANAPC2 RCL1 PRKCB CD2 UROD SPTLC1 CBX3 GTF2E2 RUNX1 SPSB1 PAFAH1B1 SRA1 HERPUD1 IMPDH2 SOCS1 ARIH2 SOX2 COMMD10 DBT RRM2 ATP6V0D1 MARK3 CD247 GGA3 CPE CUX1 CNOT6 ORC1 BTF3L4 ARF6 CDX2 REL OPRK1 NR3C1 MNT MED7 ITPR1 SRPRB BCAR1 THRA SOX3 EEF1B2 CDC14A MAG PTPRC INHBA NUMB NARS1 FAM13A AGAP2 RAB9A BRD4 POLR1H DTYMK KRT20 ERC1 RAB33A TCL1B NOTCH2 SPOP POP4 C1QBP POU1F1 IL13RA1 CASK ICAM1 HAGH FOXO4 CCAR2 CLIC5 SYS1 IARS2 SSR2 AR LARS2 PSMD13 SERPINB2 PAK4 CTH UFC1 STX8 DDX56 POLR3H EPO SND1 GAS6 XDH RPLP2 GPS2 MAGEA11 GFAP FGF23 PRPF3 BCAN HSPA4 BCL2 EXOSC2 DLG4 KYNU GGA1 GDF9 PTH1R CDH10 ARCN1 GOSR2 TNFAIP3 RPS15A RGS2 LAMC2 SMARCA5 NPHS1 CPAP VDAC3 CD5 CRKL UQCRC1 PCBD1 PSMD8 PLAUR PAX3 ATP6V0C HOXB1 CALU PRKDC STX6 GRB14 GRIN2B POLA1 RPL26L1 COPE MORF4L1 IGF2R NOC2L PLAU DHODH XPNPEP1 RAD51 TOP2B GALNT2 PRKAG2 MOB4 TGFBR3 CDK5 LCN1 PCYT2 GDI2 PPM1A ERVW-1 CLK2 GTPBP2 MAPK3 STAB2 TUFM RYR1 ILK MSH4 SLC4A3 GART IDH3G IRS1 SUCLG2 CUL5 MPHOSPH10 MRPS7 PIP5K1A AHCY PRKCA XPNPEP3 TAB1 MAN2C1 PARD6G SAR1B TRIM24 TBC1D8 EFEMP2 CALR PLCG2 CASP8 ATP6V1B2 CCNB1 RBM19 PTCH2 MAPK1 TERT POLR1D STAT2 FLNB TRAF1 POU2F1 ITGB7 GOLM1 EPB41 RNH1 CSPG4 CDK2AP1 EFNA4 RAF1 EIF2B5 STK4 AP3S1 UTP18 RCC1 ATP6V1G1 PSEN2 HNRNPH2 AVP RANBP3 GMPS TSC1 RBBP4 HDAC2 TAF9 EPS8 ICAM3 TNFRSF1B LIPA EPOR ZBTB16 DARS1 DSG2 EFNA1 PLSCR1 EIF3A TPRKB UTP15 WRAP53 CHMP4B RAB4A TRMT61A AARS1 SPHK2 TEAD1 CTSA INSR NFKBIA PTK2B PTN SRM SLC25A4 NMT2 PPP2CA FLACC1 MAP3K3 CDK20 MYB HSP90AA1 ERBB2 IMPDH1 GALNT1 PAG1 SPN WDR3 PPA1 PATJ HNRNPH1 TXK NOS2 SF3B3 LEP WRN ITCH ERBIN OAZ1 EIF3C APH1B RNASEL TPD52L1 CAPZA1 AP2A1 FERRY3 KRAS FYN CCL16 SOD2 GZMB APH1A CDK5RAP2 NFKBIB RPS27 PTPRM CA8 OSM PFDN5 ZNF44 PPAT CIITA H2AX LGALS3BP PGD CITED1 TNPO1 HOOK1 PTPRB UTP11 PKP3 ARHGDIB SH3BP2 EP300 PWP2 COPZ1 GNPNAT1 CFHR1 ABCD3 IPO13 SRPK3 ATN1 COPS7A ST3GAL3 TP73 PDCD11 HAX1 TERF2IP ATP5F1D GTF3C1 LTF DTNA POLR2A TPD52 DAGLA MMP25 PSMD6 PLCG1 CAPN2 EIF5 NCSTN MMP9 GAST ATP5F1A WARS1 ADRB2 USP5 KCNJ8 PNPO CLTC ADAR XPO6 C9 UBE2E1 CYTH1 PDLIM7 SMARCE1 YAE1 SF1 FXYD6 CASP7 GNAI3 ACTN2 SRC CA12 COPA DAZAP1 MITF ERBB4 CAMP MTOR GADD45A MYO6 FBLIM1 SMAD3 SCYL3 PSMC3 AGXT CDC34 NCOR2 KAT5 PEX19 EIF3D THBS1 CCL4 PLG PON1 EGR4 S100A8 GGA2 LIF PKN1 ERBB3 LMNB1 PNO1 ABCD2 ITGA6 ESR1 PEA15 CSN2 GAB2 LTBR TUBGCP2 KNTC1 RRP9 SORT1 SRGN GADD45GIP1 VCL MAT1A TRAF2 FXR2 NR0B2 MED31 APP RIPK3 MYOG RHOA PRPF40A S100B CHRM3 CYB5A TEX9 AP3B1 STAT1 CDC6 ARPC2 RPA2 INHBC MADCAM1 NIF3L1 FGF5 IL15RA NCF1 RPL27A GNL2 CD14 PSMD7 ZNF417 EIF1B DSC2 TLR3 CDH18 DUSP16 CDK6 DLD PSMC5 CCT6A BAG2 SIX3 SERPINA5 CAMKK2 WDR12 WWP1 SH3BP5 TRAPPC6B PRPF4 THBS2 IKBKE DNAJB9 BTG2 CD4 HDAC4 ADRB1 XPOT CUL1 HIP1 BMP1 GID4 NFKB1 EGFL8 PRMT5 CSF2RB NIFK RARA HDAC9 YES1 IMP3 DLST DUSP23 TDG RALA PIN1 DLG1 CD2AP IGF1 MDFI SETDB1 TP53RK OXA1L EIF2B3 EFNA3 ARFIP1 DYNC1I2 SNUPN ITGA3 EPB42 CEBPB HRAS TANK PLCB1 MEF2C ULBP3 HIF1A MSN MCFD2 SELP SEC13 CDC42 BIN3 EIF2B2 MCM2 PFN4 SMARCC1 ORC2 VDAC1 PRKD2 CRYBB1 PAIP2 HPCAL4 IGF1R RPL4 PKP2 GOLGA5 NFIC LDOC1 FZR1 EIF2AK2 POLR2C ME1 LIPT1 POLR1A CDK4 GORASP1 BRCA1 HFE ARRB2 IPO8 EPRS1 NFATC1 ABT1 NSFL1C GLB1 OAT LUC7L P2RY1 HOXD4 TUBG1 PABPC1 COMMD1 SPART MDM2 WWP2 UGT8 DNM1 F8 PPID RPL10 CFL1 APEH UTP14A CELF1 CUL2 CASP3 KLHL20 SNU13 DIMT1 PACS1 MRTO4 SPTB SCRT2 XIAP DUS4L EPAS1 EFNB2 PKN2 VIM SHC1 DIDO1 HSPA8 DDX55 NCOA2 WHR1 YARS1 SRP54 FEZ1 KLF6 RARS1 DYNC1H1 VLDLR ADK CITED4 SNX15 PPP6C DRD3 PVR IDH2 BAG6 APRT ABCD1 NUCLEOLIN CHMP4C ATG9A DYNLL2 PIK3R3 CEP126 SNAI2 MUC1 SPINK1 PDLIM5 SLC3A2 MCM7 ETNK1 ADAP1 CARNMT1 PHYHIP SMURF2 SUMF2 RPE HAO1 GLS FOSL1 PLAT IGFBP5 H2BC13 BTF3 HDLBP PRPSAP1 KRT10 JUN HNRNPAB MKNK2 ARL6IP1 PAX6 PFAS HNRNPK NAA15 CTNND2 ELP1 ICAM4 VTN CCL5 SRP72 PHYH STAM2 CLPX GP1BA GCNT1 SLC13A4 GSK3B NID1 PRKCE ATP6V1D PLD2 MIB1 MAD2L1 KIF3B MAP2K2 CSN3 EGR1 RPLP0 DPP4 ASCL1 DDX19B PHB1 AHR USP7 SLC25A6 APBA1 CDIPT EIF3G EPHX1 ANXA7 EEF1G ARAF AKT3 TRUB1 CTF1 TRIM3 SUGT1 GRAP2 VAMP7 TUBB2A GAPDH MAP2K4 CREG1 RPS3A ATP5PF EXOSC5 RAD52 IPO9 PTPN21 MMP2 CD55 PSEN1 HAP1 RPF1 CGA TSHR TUBA3C LAMA3 FRS2 SERPINB6 PUM3 MAD1L1 ATP6V1C1 DCT CCT3 PRPS1 TTR ASCC2 PSMC2 PHETA1 PPARD NOA1 MPI TEK GYS1 SUB1 UPF2 HNRNPL USF2 PIM1 NDUFA8 NMNAT1 DEK PDIA3 MSH2 C8B WBP2 PPFIA2 HSPA5 PKD2 VPS29 BIRC2 NOTCH1 UBXN4 ARHGEF1 LRP2 SMAD9 ANKZF1 PMPCA SRPRA FASLG MRE11 MMP7 PCSK9 DSG1 TRADD DOCK1 LALBA FARSA STX4 THBS3 TAB2 CHML SNAP29 FXYD7 SYN1 NHP2 IGFBP3 GPR135 PRKAR2A XRCC6 SUPT16H TMED9 PRPF6 REXO2 NOB1 RPLP1 RECQL4 KCTD5 ITGB6 CD9 YWHAE HNRNPUL2 MAP4K3 TGFA PRKN RHAG PROS1 C7 CITED2 AP1M1 SMAD2 ABHD16A TRNT1 ADORA1 SIGLEC7 MAGED1 SRR SRSF11 IL13 MRPL58 MYBL2 POLR2B PARD6A FBXW7 COL17A1 BACE1 SH3GL1 POLE2 SARS2 IMMT RAD54B LHX3 FXR1 RAB18 GRK2 WDR36 TGFBR2 CDK11B OSGEP MRAS TFAP2C TALDO1 MAPT SMARCC2 ACVR1B NTHL1 ACSS2 CASP9 PTPRF KRT5 TAT EIF2S2 TOP3A ZPR1 SYK IRAK1 LBP DGKQ TOB2 LHX2 AP2M1 HTT VDR MVK GLS2 PXN AHRR NDC80 OPCML SMAD4 SOCS3 AKTIP IKBKB SSRP1 ACVRL1 RPN1 SMC4 LMAN1 PBX1 VPS11 NVL UBE2D3 NQO2 ARFGAP1 RPS5 SMC3 STAT5A GOT1 MAFG PBX2 BMPR1B CACYBP SEC14L4 IPO7 HMGCS1 MAP2K5 TEAD3 RAB5B AP3B2 RUVBL1 ALK CTNNBL1 RFC2 SIRT6 TNFRSF1A ATP6V1F ACSL4 CCNA1 NHERF1 LIMK1 HSPA2 RNF11 HSPA1A ITGAV IRF5 GNA13 CDKN1B SLC25A11 TECR POU2F2 ATP6V0B NOS1 HDAC1 DDX6 CCL2 UQCRB LDLR CCL13 EGFR DCTN1 TLN1 EZR PSMC4 GFPT2 FXYD1 IL4 CNTFR RSL24D1 SIAH1 UBTF TRPC5 STAT6 BSG ARRB1 PLIN3 ORC5 IKBKG PPBP GABARAPL2 NEB LRRC7 ACAT1 XPO7 SIN3A VPS13A MAP3K13 CAV1 SUCLG1 CDK2 CAPN15 STX11 TP53 ADCY5 CHMP4A PDPK1 CBL ATP5PO ERCC4 CD63 CSRP2 NDUFB9 APOLD1 CHUK ACTB VTA1 GRPEL1 NUMA1 RAPGEF1 AHSA1 NUDT21 KPNA2 AMT BTN1A1 PSMB2 MAP3K14 DNAJA3 BRAF RBSN ELOB MYO5A CD82 LRP8 PTPN9 KCNJ11 RPF2 MCRS1 NPHS2 RXFP2 PLPBP NUP54 ZNHIT1 CRP BAG1 PFKL ERF TCP1
